Paper: PMC3253820
Source: Rummagene, which extracts columns of genes from supplementary tables. Genes are given as human symbols even where the study used another organism, and not in the table's order.

Column: v1.xml-Table_I-Unnamed_0
Genes (9): IL6R JAK3 IL1R2 IL1R1 IL6 CXCL8 IL15 IL1RN FCGR2A
